Source: Rummagene, which extracts columns of genes from supplementary tables. Genes are given as human symbols even where the study used another organism, and not in the table's order.

Genes (28): ASIC4 TRPC4AP SLC30A1 ABCG2 SLC9A1 SLC16A11 SLC25A13 SLC43A1 SLC35F5 ABCB1 KCNJ8 SLC31A2 KCNK5 SLC5A6 SLC31A1 SLC6A16 SLC51B SLC22A2 ABCC5 SLC10A1 SLC5A10 SLC4A1AP ATP7B SLC22A9 GAPDH SLC22A12 ABCB5 ATP2B2
Column: 13293_2015_Article_20.nxml--Unnamed_0
Caption: from Applied Biosystems (Carlsbad, CA, USA) and primers for GAPDH, ABCA5, ABCB1, ABCB6, ACCN4, ATP**2**  List of primers utilized in this studyGAPDHMRP5SLC5A10ABCB1ACCN4MXRMRP1ATP2B2ATP7BKCNK5KCNJ8SLC01B1SLC22A2SLC22A12SLC22A9SLC10A1SLC31A1SLC6A16SLC5A6ABCB5OST-betaSLC16A11SLC25A13SLC30A1SLC31A2SLC35F5SLC43A1SLC4A1APSLC9A1TRPC4AP

Paper: PMC4352278
